Paper: PMC9483895 (part 3 of 8)
Source: Rummagene, which extracts columns of genes from supplementary tables. Genes are given as human symbols even where the study used another organism, and not in the table's order.

Column: 438_2022_1954_MOESM9_ESM.xlsx-15viruses-HHV8
Caption: Supplementary Table S5 (XLSX 6805 KB)
Genes (138): ACO1 ACSL5 ACTR3 ADAMTS2 AK2 AKAP12 AKAP7 ANTXR2 ANXA1 ARL8B ATP1B1 ATXN3 BCAT1 BCL11A BHLHE40 BTBD3 CA2 CABLES1 CBLB CCPG1 CD47 CDH2 CFL2 CMTM7 CNOT6L CPM CRIM1 CSNK1E CTNNA1 CYB5R1 DAZL DKK2 EIF3E EIF4EBP1 EMP1 ENSA ETS1 FLRT2 FRAT2 GAPVD1 GBP7 GDPD1 GHITM GJA1 GULP1 HIF3A IDH1 IFITM3 IGF2BP2 IRF2BP2 JAK1 JARID2 KCNJ2 LCLAT1 LIX1L LRPPRC LRRFIP2 MAN1A1 MAPKAP1 MAPRE1 MPV17L MYADM MYCT1 MYO1B MYO1D MYO1E NBR1 NEDD4L NFKB2 NHS NONO NOX5 NR2F1 NR2F2 PARD3 PAWR PDGFC PDLIM1 PDPN PFKP PITPNC1 PLCL2 PLS3 PLSCR4 PNP PODXL PPP1R15A PRDX6 PSMA1 PTPRG RABEP1 RCBTB1 RND3 RPL8 RPS3A SCP2 SEMA3A SEMA4F SERINC3 SH3PXD2A SIAH1 SLC22A23 SLC24A1 SLC38A2 SLC4A7 SLIT2 SMARCA2 SMPDL3A SNRK SNX13 SNX6 SNX9 SORBS2 SPATA6 SPRED2 SRD5A3 ST8SIA4 STK32B STOM STX6 SUCLG2 TCF4 TFPI2 TLE1 TLR4 TMEM182 TMEM42 TNFAIP3 TNS3 TRAM1L1 TRIB2 TTC14 UBE2E1 UQCRFS1 WLS YIPF5 ZNF611 ZNF827

Column: 438_2022_1954_MOESM9_ESM.xlsx-15viruses-HIV-1_LAI
Caption: Supplementary Table S5 (XLSX 6805 KB)
Genes (50): AICDA ANKRD10 ARB2A ATP1B1 BNC2 CNP CXXC4 DNTT F2RL1 GLI3 GNB4 GPRASP3 HYCC1 IFIT2 IFT70A IRAK1BP1 ITGAV KDM1B KDM3A KIF21A KRTCAP3 LPAR1 LRATD2 MAN1C1 MX1 MYO1D NFE2L3 NUDT4 PBX1 PCGF5 PDK1 POLD3 PSIP1 PSMA6 RORB SETMAR SKA1 SLC13A5 SMAD2 SRSF6 TFPI TMCC1 TMX3 TRIM33 UCHL5 USP44 WDHD1 XPR1 ZNF595 ZNF827

Column: 438_2022_1954_MOESM9_ESM.xlsx-15viruses-hMPV
Caption: Supplementary Table S5 (XLSX 6805 KB)
Genes (122): ABI1 ADAM17 AEN AKAP12 ALPK2 ANXA1 APP ARB2A ATOSA BACE2 BBX BTG3 CCNG1 CLINT1 CLIP1 CNNM1 CUL1 CXXC4 DENND11 DNAJB5 DUSP10 DUSP4 DUSP5 EDEM1 EFR3A EIF3H ELF2 EMC2 EPPK1 ETS1 FBN2 FBXO33 FHIT FOXA1 GBP1 GFPT2 GPBP1 GRB10 HELB HELZ HHIPL2 IFIT2 IL15 IL6ST INO80D INPP5D IPO8 KIF9 KLF4 LGMN LRIG3 LRP8 MAP2 MAPK6 MCL1 MMAA MREG MT1H MX1 NAV3 NCOA3 NFKBIA NKAP NR2F1 NR4A2 OGFRL1 PCGF5 PDE4B PDLIM1 PDP1 PGM1 PLAAT4 PLSCR1 PNP PPM1K PPP1R15A PRKCB RAPGEF6 RIN2 RIPK2 RND3 RPS3A RRAGC SAMHD1 SAV1 SCCPDH SGMS1 SNRK SNX6 SPATS2L SPCS3 SPRY2 STXBP6 SYT1 TBC1D8 TENT5A TFG TFPI TFPI2 THAP3 TLE4 TMEM38B TMEM87B TNFAIP3 TOM1L1 TRIM38 TUT7 UGCG USP18 UST VASH2 VIM WAC WDR75 XAF1 YY1AP1 ZC3HAV1 ZNF280C ZNF432 ZNF561 ZNF670 ZNF827

Column: 438_2022_1954_MOESM9_ESM.xlsx-15viruses-Norwalk_Virus_HG23
Caption: Supplementary Table S5 (XLSX 6805 KB)
Genes (44): ABCA1 ATG3 CDKL3 CNIH4 COXFA4 DCTD DPYSL3 FTH1 GALC GAPVD1 GJA1 GRB14 LAPTM4B METTL8 MFSD1 NAP1L1 NUAK1 PAIP2B PAPSS1 PARD3 PCSK5 PFKM PKD2 PLOD2 PPP3CA PPP6R3 PRDX4 PSME4 RABEP1 RHOU RND3 RNGTT RPL24 RPL39L SDC2 SENP2 SLC44A5 TAF9B TBC1D23 TGFBR3 TOR1B TRAM1L1 TWSG1 ZNF595

Column: 438_2022_1954_MOESM9_ESM.xlsx-15viruses-Rabies_CVS-11
Caption: Supplementary Table S5 (XLSX 6805 KB)
Genes (44): ADD2 CDR2 CEP63 CEP97 CLDN10 DEPTOR FERMT2 FGF10 FGF13 FHIT FIG4 GALC GJA1 GPD2 GRIA3 GSTM3 H2BC11 HECW1 HGSNAT HNMT IMMP2L INPP4B KCTD7 LTBP4 MAMDC2 MAPKAP1 MAPRE1 P2RY1 PAIP2B PCDH9 PDHB PGRMC2 PINK1 QDPR RIT2 RNASEH2B SCD SFRP2 SNX4 TMEM41A TRIB2 UROD VAV2 XPR1

Column: 438_2022_1954_MOESM9_ESM.xlsx-15viruses-RSV
Caption: Supplementary Table S5 (XLSX 6805 KB)
Genes (45): AAK1 AIG1 ALCAM ANXA1 AP1S2 ARPC3 BACE2 BHLHE40 CEP63 COX7C DAAM1 DGCR6 DIAPH2 DNAJC1 EIF3E EIF3H EIF4EBP1 FOSL2 GHITM KCNJ2 KITLG MAML2 MED15 METTL9 NHS PALMD PAPPA PCCB PDLIM1 PHF3 PLS3 PPP1R15A PPP2R1A RABEP1 RALBP1 RND3 RNF213 RPL24 RPL8 RPS3A SCP2 SORBS2 TNFAIP3 UQCRH ZFAND3

Column: 438_2022_1954_MOESM9_ESM.xlsx-15viruses-SARS-CoV-2
Caption: Supplementary Table S5 (XLSX 6805 KB)
Genes (994): A4GALT ABHD4 ABI1 ACAA1 ACAD9 ACO1 ACP6 ACSL4 ACSL5 ACTRT1 ACYP2 ADAM10 ADAM17 ADAT2 ADD2 ADM ADSS2 AEN AFG2A AGFG1 AGK AGL AGTR1 AHCTF1 AK2 AK4 AKAP10 AKAP12 AKIRIN2 ALCAM ALKBH1 ALPG ALPL AMOT ANG ANKRD10 ANKRD13A ANKRD46 ANKS1B ANO1 ANP32E ANTXR2 ANXA1 ANXA3 AP1S2 APBB1IP APC API5 APOBEC3F APOBEC3G APOOL AQP7 ARB2A ARFGAP3 ARID1B ARL4A ARL8B ARRDC3 ARRDC4 ARV1 ASH1L ASRGL1 ATF7IP ATG3 ATL2 ATOSA ATP11C ATP1B1 ATP5MC3 ATP5PF ATXN1 ATXN3 ATXN7L3B AUTS2 AXIN2 BACE2 BCAR3 BCKDHB BCL11A BCL11B BDNF BHLHE22 BHLHE40 BMP2K BMPR1A BPNT2 BRCA1 BRD3 BRWD3 BTG3 BZW1 C1GALT1 C5AR1 CA2 CA8 CAB39 CABLES1 CACHD1 CACNA1B CADM1 CAMK2D CAPN13 CARHSP1 CASK CASP10 CBLB CBR4 CBX3 CCDC71L CCDC86 CCDC90B CCDC91 CCL26 CCN2 CCNG1 CCNY CCPG1 CCSAP CD200 CD47 CD81 CD83 CDCA7 CDH18 CDH2 CDH4 CDH5 CDK5R1 CDKAL1 CDKL3 CDR2 CDS1 CENPO CEP63 CEP78 CERT1 CFL2 CFLAR CGNL1 CHD1 CHD1L CHFR CHODL CHST2 CHST9 CIMAP3 CITED2 CKS1B CLINT1 CLIP1 CLK1 CMTM6 CNBP CNOT10 CNOT6 CNP CNTN4 COBL COL12A1 COL14A1 COL4A6 COL5A2 COQ2 COX6C COX7C CPEB2 CPM CPS1 CPSF6 CR1L CRLF3 CSTF2T CTDSP2 CTH CTNNA1 CTNNB1 CTNND2 CTSF CTSO CTSV CUL1 CXADR CXXC4 CYBRD1 CYP1B1 CYP2S1 DAB2IP DAD1 DAPK1 DAXX DCAF12L1 DCTD DDX18 DDX6 DENND11 DENND1B DENND4A DENR DEPTOR DET1 DHRS4 DISP1 DKK1 DLGAP1 DLX2 DMD DMRTA1 DNAJB5 DNAJC19 DNAJC3 DNMT3B DOCK2 DPPA2 DPYSL3 DSEL DUSP10 DUSP19 DUSP23 DUSP4 DUSP5 DYNC2H1 EDEM1 EDIL3 EDN1 EDNRB EEA1 EFNA5 EFR3A EID3 EIF3E EIF3H EIF3K EIF4A3 ELF2 ELL2 ELMOD3 EMC2 EMP1 ENPEP ENPP1 ENTREP1 EOMES EPHA4 EPHA7 ETS1 ETV6 EXOSC6 EZR F3 FA2H FAAH2 FAM174A FAM20A FAM3C FAM76B FANCL FAR1 FAR2 FARP1 FBN2 FBXL7 FBXO28 FBXO31 FBXO33 FBXO7 FERMT2 FEZ2 FGF13 FH FHIT FIG4 FLVCR1 FNBP1L FNDC3A FOLR1 FOSL2 FOXA1 FOXP1 FRAT2 FSIP2 FSTL5 FTH1 GABBR2 GADD45G GAL GALC GALNT14 GALNT2 GALNT7 GAPVD1 GAR1 GBE1 GBP1 GCNT2 GDPD1 GGT1 GHR GJA1 GLIS3 GNB4 GNPDA2 GOLGA4 GOLGA5 GOLM1 GOLPH3L GORASP2 GOSR1 GPBP1 GPD1L GPD2 GPM6B GPRASP2 GPRASP3 GRB14 GREM2 GRIA3 GRIK1 GRIK3 GRIP1 GRM2 GSTA3 GSTA4 GTPBP8 GULP1 H2BC11 H3-5 HAS2 HDAC2 HECTD1 HECTD2 HELB HELZ HERC6 HEY2 HINT1 HIVEP2 HK2 HLA-DQA1 HMGB1 HMGCS1 HNMT HPCAL1 HPDL HPS3 HS3ST1 HS3ST3A1 HSF2 HYOU1 ID2 ID4 IDH1 IDS IFIT2 IFITM3 IFT172 IFT70A IFT81 IGF2BP2 IGFBP3 IGFBP7 IL1RAPL1 IL22RA2 IL34 IL6 IL6ST IL9R IMMP2L ING3 INO80 INSIG2 IP6K2 IPO5 IRAK1BP1 IRAK3 IRF2BP2 ITFG1 ITGA6 ITGAV ITM2C JAK1 JRKL KANSL1 KAZN KBTBD6 KBTBD7 KCNAB1 KCNIP4 KCNJ2 KCNK1 KCNK3 KCNK5 KCTD3 KDM1B KDM3A KHDRBS3 KIF16B KIF21A KIF26B KIFC1 KLF4 KLKB1 KLRG2 KRTCAP3 KYNU LAPTM4A LAPTM4B LARP7 LBX1 LCLAT1 LCOR LCORL LEPROTL1 LGALSL LGMN LIN7C LIPH LONRF1 LPAR1 LPIN1 LPIN2 LRIG3 LRP8 LRPPRC LRRCC1 LRRFIP2 LRRN3 LRRTM4 LTBP4 LYPLA1 MACC1 MAGI2 MAMDC2 MAML3 MAN1A1 MAN1C1 MAN2A1 MAN2B2 MAP3K7 MAP7 MAPK10 MAPK6 MAPRE1 MAPRE2 MARS2 MARVELD3 MATN1 MB21D2 MBD2 MBNL1 MCL1 MDGA2 MED10 MEI4 MEIS2 METTL8 MFAP3L MFSD1 MKRN1 MLLT10 MLN MMAA MMACHC MMADHC MMD MME MMP2 MMUT MON2 MPHOSPH8 MPV17L MREG MRPS11 MSL2 MSTO1 MTF1 MTHFD1L MTLN MTMR2 MTMR3 MTR MTSS1 MX1 MYO10 MYO1B MYO1D MYO1E MYO3A MYSM1 NAA16 NADSYN1 NAMPT NAT1 NAT2 NAV3 NBAS NBEA NBPF9 NBR1 NCBP2 NCOA7 NDUFA7 NDUFAF7 NDUFV2 NEBL NECAB1 NEDD4L NENF NET1 NETO2 NFE2L3 NFKB2 NFKBIA NFU1 NIN NIT2 NKAP NLGN4X NMUR1 NNT NOX5 NPFFR2 NR2F2 NR4A2 NRP1 NSMAF NSUN4 NT5E NTN4 NUAK1 NUCLEOLIN NUDT4 NUP50 NUP85 NVL NXT2 ODAD4 OFD1 OGFRL1 OLIG3 OMA1 OR1F1 OSBPL5 OSTC OSTF1 OTUD1 OXR1 PABPC5 PADI2 PAIP1 PAIP2B PAK1IP1 PALLD PALMD PARD3 PARP11 PARP16 PBX1 PCCB PCDH11X PCDH7 PCDH9 PCGF5 PCSK1 PCSK5 PDCD6IP PDE10A PDE4B PDE5A PDGFC PDHB PDK1 PDLIM1 PDLIM5 PDP1 PDP2 PDPN PELI1 PFKFB3 PFKM PFKP PGBD5 PGRMC1 PGRMC2 PHAX PHF3 PHKA1 PHKA2 PHKB PHLPP2 PKIA PKP2 PLAA PLAC8 PLCL1 PLCL2 PLEKHA7 PLP1 PLS3 PLSCR1 PLSCR4 PLXDC2 PNISR PNP POLD3 POU3F1 PPARGC1B PPFIA1 PPM1B PPM1K PPP1R15A PPP1R3B PPP1R9A PPP3CA PPTC7 PRCP PRDX4 PRDX6 PRKAB2 PRKAR2A PRL PRLR PROM1 PROS1 PRPS2 PRRC2B PRRG1 PRUNE2 PSD3 PSEN1 PSIP1 PSMA1 PSMA6 PSMC4 PSMD12 PSME4 PTAR1 PTBP2 PTGER4 PTGFRN PTGR3 PTPN13 PTPRT PYGL QDPR RAB20 RAB2A RAB32 RAB37 RAB42 RAB6C RAF1 RAI1 RAI14 RALBP1 RALYL RANBP6 RAP2A RAPGEF1 RASGEF1A RASL11B RASSF9 RBM8A REEP1 REEP3 REPS2 REV1 RFTN2 RGMB RGS17 RGS2 RILPL1 RIMS2 RIN2 RIOK2 RIPK2 RNASEH2B RND3 RNF125 RNF144A RNF144B RNF187 RNF19A RNF213 RNF217 RORB RPAP3 RPL22L1 RPRD1A RPRM RPS29 RPS3A RPS6KA4 RPSA RRAGB RRAGC RRM1 RRM2 RSPH3 RSPO3 RSU1 RUFY1 SAMD3 SAMHD1 SASH1 SATB2 SAV1 SC5D SCARA5 SCCPDH SCD SCG2 SCGB3A2 SCML1 SCOC SCP2 SDC2 SDHC SEC23B SEC23IP SEL1L SEMA3A SEMA3D SEMA3E SEMA4F SEMA6A SENP2 SERINC3 SERINC5 SERP1 SERPINB6 SERPINB8 SERPINB9 SESN3 SESTD1 SETD2 SETMAR SFPQ SGK1 SGMS1 SHANK2 SHISA3 SHROOM3 SIAH1 SIPA1L1 SIPA1L3 SIRPA SLAIN2 SLC19A3 SLC22A23 SLC24A1 SLC25A16 SLC30A1 SLC35A5 SLC35F3 SLC38A1 SLC38A2 SLC44A1 SLC44A5 SLC4A7 SLC52A3 SLC5A9 SLC8A1 SLC8A3 SLCO4C1 SLIT2 SLITRK2 SLITRK4 SLITRK6 SMAD2 SMARCA1 SMARCA2 SMARCAD1 SMNDC1 SMOX SMPD1 SMPDL3A SMYD3 SNAPC3 SNRK SNX13 SNX16 SNX2 SNX4 SNX6 SNX9 SOCS4 SOX4 SOX5 SOX9 SPAG16 SPATS2L SPCS3 SPP1 SPRED2 SPRY1 SPRY2 SPTLC1 SPTLC2 SPTLC3 SPTY2D1 SRBD1 SRD5A3 SRSF6 ST3GAL1 ST6GALNAC3 ST8SIA4 STARD13 STARD4 STK3 STMN2 STOM STT3B STXBP4 SUCLA2 SUCLG1 SUCLG2 SULT1A4 SUSD2 SYTL4 TAF9B TATDN3 TAX1BP1 TBC1D23 TCEA1 TCF12 TCF4 TECPR2 TENM1 TENT5A TERF1 TFAP2C TFG TFPI TFPI2 TFRC TGFA THAP3 THBS2 THOC2 TIGD4 TIMM50 TLE1 TLE4 TLR3 TLR4 TMCC1 TMED7 TMEM132D TMEM135 TMEM150C TMEM154 TMEM158 TMEM164 TMEM181 TMEM183A TMEM185A TMEM38B TMEM41A TMEM41B TMEM42 TMEM61 TMEM64 TMEM87B TMPRSS2 TMTC3 TMX3 TMX4 TNFAIP3 TNFSF4 TNFSF9 TNKS TNS1 TNS3 TOM1L1 TOMM7 TOR1B TP53BP2 TP63 TPRG1 TRA2B TRAM1L1 TRH TRIB1 TRIM24 TRIM33 TRIM38 TRIM48 TRIM60 TRIM9 TRIQK TRNAU1AP TRPC6 TRPM2 TRPS1 TSEN15 TSLIG3A TSPAN12 TSPAN14 TSPYL5 TTLL11 TUSC3 TUT7 TWSG1 TXNL1 TXNRD1 TYW1 U2AF1 UBASH3B UBE2E1 UBE2E2 UBE2V2 UBTD1 UBXN2B UCHL5 UCK2 UFM1 UGCG UGP2 ULK2 UMPS UNC13B UQCRFS1 UROD USP18 USP25 USP32 VANGL1 VASH2 VIM VLDLR VRK1 VSIG10 VWA3B WAC WASL WDHD1 WDR1 WDR20 WDR5 WDR7 WDR75 WDSUB1 WIPF3 WLS WNT7A WNT9A WWOX XAF1 XIAP XPR1 XRN1 YIPF5 YWHAZ ZC3H12A ZC3HAV1 ZC4H2 ZDHHC14 ZFAND2A ZFAND3 ZIC3 ZMYM3 ZMYM4 ZNF133 ZNF146 ZNF18 ZNF213 ZNF280C ZNF30 ZNF320 ZNF350 ZNF354A ZNF420 ZNF432 ZNF44 ZNF552 ZNF561 ZNF564 ZNF568 ZNF569 ZNF600 ZNF608 ZNF614 ZNF615 ZNF649 ZNF691 ZNF695 ZNF706 ZNF718 ZNF721 ZNF808 ZNF83 ZNF875 ZNF91 ZWINT

Column: 438_2022_1954_MOESM9_ESM.xlsx-1558-HUMAN_CELLS_AND_TISSUES_DIFFERENTIATION_GENES
Caption: Supplementary Table S5 (XLSX 6805 KB)
Genes (1545): A2ML1 A4GALT AADAT AAK1 ABCA1 ABCB8 ABHD12B ABHD4 ACAA1 ACHE ACO1 ACP6 ACSL4 ACSL5 ACTA1 ACTL6A ADAM10 ADAM17 ADAMTS14 ADAMTS15 ADAMTS16 ADAMTS17 ADAMTS2 ADAMTS3 ADD2 ADGRA3 ADGRG7 ADGRL2 ADM ADRA2B ADRA2C ADSS2 AEN AFF2 AFF3 AFG2A AGFG1 AGL AGPAT4 AGTPBP1 AGTR1 AHI1 AICDA AIG1 AIRE AK4 AKAP1 AKAP12 AKAP7 AKIRIN2 AKR1D1 ALCAM ALDH1L1 ALDH3B2 ALG1L2 ALKBH1 ALPG ALPK2 ALPL AMIGO2 AMOT AMPD3 ANG ANK2 ANKDD1B ANKRD10 ANKRD13A ANKRD28 ANKRD36C ANKRD46 ANKRD9 ANKS1B ANLN ANO1 ANO4 ANP32E ANPEP ANTXR2 ANTXRL ANXA1 ANXA3 AP1S1 AP1S2 AP3B2 APC APELA APOB APOOL APP AQP4 AQP7 ARB2A ARFGAP3 ARFGEF1 ARHGEF10 ARHGEF26 ARHGEF37 ARHGEF5 ARID1B ARL4A ARL4C ARRDC3 ARRDC4 ARSD ART5 ARX ASAH2 ASB12 ASH1L ASRGL1 ATF7IP ATG10 ATG9B ATOH1 ATOSA ATP10A ATP10B ATP11B ATP11C ATP12A ATP1B1 ATP2C2 ATP5MC3 ATP5PF ATP8B1 ATXN1 ATXN3 ATXN7L3B AUTS2 AXIN2 AZIN1 AZIN2 BACE2 BACH1 BARD1 BASP1 BBX BCAR3 BCAT1 BCHE BCL11A BCL11B BDNF BHLHE22 BHLHE40 BICD1 BMP2K BMP5 BMPER BMPR1A BNC1 BNC2 BOC BPNT2 BRCA1 BRD3 BRWD3 BTBD3 BTG3 BUB1 BZW1 C1GALT1 C2CD4B C2CD4C C5AR1 CA2 CA4 CA8 CAAP1 CABLES1 CACHD1 CACNA1B CACNA2D2 CACNA2D3 CADM1 CADPS2 CALN1 CAMK1G CAMK2D CANT1 CAPN12 CAPN13 CARD14 CASK CASP10 CBLB CBR4 CBX3 CBX7 CCDC71L CCDC86 CCDC90B CCL26 CCN2 CCND2 CCNG1 CCPG1 CCSAP CCZ1B CD1D CD200 CD320 CD47 CD70 CD81 CD83 CDA CDAN1 CDC42SE2 CDC50B CDCA7 CDH10 CDH11 CDH16 CDH18 CDH2 CDH26 CDH4 CDH5 CDH6 CDH7 CDH9 CDK20 CDK5R1 CDK8 CDKAL1 CDKL3 CDO1 CDR2 CDS1 CDV3 CELF4 CENPC CENPE CENPO CENPW CEP152 CEP78 CEP97 CERS4 CFAP126 CFL2 CGNL1 CHAC2 CHD1 CHD1L CHMP3 CHODL CHRNA6 CHST12 CHST2 CHST9 CHSY1 CHSY3 CIDEC CILP CIMAP3 CITED2 CITED4 CKS1B CLDN10 CLIP1 CLK1 CLXN CMKLR1 CNGA3 CNIH4 CNNM1 CNOT6 CNOT6L CNP CNR1 CNTN4 CNTNAP3 CNTNAP3B COBL COL12A1 COL14A1 COL22A1 COL28A1 COL4A2 COL4A6 COL5A2 COLGALT1 COPG1 COX6C COX7C COXFA4 CPEB1 CPEB2 CPED1 CPM CPNE4 CPNE8 CPS1 CR1 CR1L CRIM1 CRIPTO CRISPLD1 CRLF3 CRPPA CRYBA4 CSF2RA CSF3R CSMD3 CSNK1E CST1 CST2 CST4 CST5 CTAGE6 CTDSP2 CTH CTNNA1 CTNNB1 CTNND2 CTSF CTSO CTSV CXADR CXCL14 CXXC4 CYB5A CYB5R1 CYBRD1 CYP11A1 CYP1B1 CYP2E1 CYP2F1 CYP2S1 CYRIA CYYR1 DAAM1 DAB2 DAB2IP DAD1 DAGLA DAP DAPK1 DAZL DCAF12L1 DCPH1 DDX53 DDX6 DENND1B DENND2A DENND4A DENR DEPTOR DET1 DHCR24 DHCR7 DHRS2 DIAPH2 DISP1 DKK1 DKK2 DLGAP1 DLL3 DLX2 DMD DMRTA1 DNAH14 DNAJB5 DNAJC1 DNAJC11 DNAJC15 DNAJC3 DNAL1 DNASE2 DNMT3B DOK5 DOK6 DPH6 DPP10 DPPA2 DPPA4 DPYSL3 DSC1 DSCAM DSEL DSG1 DUSP10 DUSP19 DUSP23 DUSP4 DUSP5 DYNC2H1 EDEM1 EDIL3 EDN1 EDN3 EDNRB EEA1 EEF2KMT EFCAB7 EFEMP1 EFNA5 EFR3A EID3 EIF4EBP1 ELL2 ELMO1 EML6 EMP1 ENOPH1 ENPEP ENPP1 ENTPD6 ENTREP1 ENTREP2 EOMES EPHA4 EPHA5 EPHA6 EPHA7 EPPK1 ERBB4 ERV3-1 ERVMER34-1 ESD ETV5 EXOSC6 EZR F11R F13A1 F2RL1 FA2H FAAH2 FADD FAM107A FAM110A FAM124A FAM151A FAM169A FAM174A FAM174B FAM20A FAM3B FAM3C FANCL FAR2 FARP1 FBN2 FBN3 FBXL7 FBXO15 FCAR FERMT2 FEZ2 FGF10 FGF12 FGF13 FHIT FLRT2 FLVCR1 FLVCR2 FN1 FN3K FNBP1L FNDC3A FOLR1 FOSL2 FOXA1 FOXD1 FOXK1 FOXP1 FREM1 FRG2C FSIP2 FSTL5 FUT5 FXYD4 GABBR2 GABRB3 GABRE GADD45G GAL GALK1 GALNT14 GALNT2 GALNT3 GALNT7 GALNT8 GAR1 GAS1 GBE1 GBP1 GBP7 GCNT2 GDPD1 GFPT2 GGT1 GGT5 GGTLC1 GHR GIMAP8 GJA1 GJA5 GJB5 GLI3 GLIS3 GLT1D1 GLUD2 GNB4 GNPDA2 GOLGA4 GOLGA5 GOLM1 GOLPH3L GORASP2 GOSR1 GOT2 GPAT2 GPD1L GPM6B GPR135 GPR160 GPR83 GPRASP2 GPRASP3 GPRC5B GRB10 GRB14 GREM2 GRIA3 GRID2 GRIK1 GRIK3 GRIP1 GRM2 GRM4 GRM7 GRPR GSDMB GSTA2 GSTA3 GSTA4 GSTM3 GTPBP8 GULP1 H2BC11 H4C2 HAS2 HCN1 HDAC2 HECTD1 HECTD2 HECW1 HELB HEMK2 HENMT1 HERC6 HEY2 HHIPL2 HHLA2 HIF3A HIP1 HIVEP2 HK2 HLA-DQA1 HMGB1 HMGCS1 HMGN5 HMGXB4 HNF4G HNMT HPDL HPGD HPN HS3ST1 HS3ST3A1 HS6ST1 HSBP1L1 HSD17B6 HSF2BP HTR1A HTR7 HYAL4 HYCC1 HYOU1 IAH1 ID2 ID4 IDH1 IDH2 IDS IFITM3 IFT70A IFT81 IGF2BP2 IGFBP3 IGFBP7 IGFL2 IGSF11 IL15 IL1RAPL1 IL22RA2 IL33 IL34 IL36G IL6 IL6ST INCENP ING3 INO80D INPP4B INPP5B INSIG2 INVS IP6K2 IPO5 IPO8 IQGAP2 IRAK1BP1 IRAK3 IRF2BP2 IRF8 IRX1 ISM1 ITGA6 ITGAV ITGB5 ITLN1 ITLN2 ITM2C ITPRID1 JADE1 JARID2 JAZF1 JRKL KANSL1 KAZN KBTBD6 KBTBD7 KCNAB1 KCND2 KCNH2 KCNIP4 KCNJ2 KCNK1 KCNK12 KCNK3 KCNK5 KCNK9 KCNMA1 KCNS2 KCNT2 KCTD3 KCTD6 KCTD7 KDM1B KDM4E KDR KHDRBS3 KIAA0319L KIF16B KIF21A KIF26B KIF5B KIFC1 KIRREL3 KITLG KLF13 KLF15 KLF4 KLF7 KLF8 KLHL14 KLHL4 KLKB1 KLRB1 KLRG2 KPNA2 KRTCAP3 KY KYNU LAPTM4A LAPTM4B LARP7 LARS2 LBX1 LCLAT1 LCOR LCORL LGALS12 LGALS9B LGALSL LGMN LHX2 LIN7A LIN7C LINGO2 LIPH LIX1L LMCD1 LMNB1 LNX1 LONP2 LONRF1 LPAR1 LPCAT3 LPIN2 LRATD2 LRCH1 LRFN5 LRIG3 LRP8 LRRC23 LRRC37A3 LRRCC1 LRRK1 LRRN1 LRRN3 LRRTM4 LSAMP LSMEM1 LTBP4 LUZP2 LY6D LYZ MACC1 MAD2L1 MAF MAFB MAGI2 MAMDC2 MAML2 MAML3 MAN1A1 MAN1C1 MAN2A1 MAOA MAP2 MAP4K3 MAP7 MAPK10 MAPK6 MAPRE2 MARS2 MARVELD3 MATN1 MATN2 MB21D2 MCEE MCL1 MDGA2 MEI4 MEIS1 MEIS2 MERTK METTL8 MEX3C MFAP3L MFAP5 MGAT1 MGAT4C MLLT10 MLN MMAA MMACHC MMADHC MMD MME MMP2 MMP24 MMUT MN1 MOK MPHOSPH10 MPHOSPH8 MPV17L MREG MRPS7 MRS2 MSH5 MSH6 MSRA MT1H MTHFD1L MTLN MTMR2 MTMR3 MTMR8 MTR MTSS1 MUC3A MUSK MXRA5 MYADM MYC MYCT1 MYH15 MYO10 MYO1B MYO1D MYO1E MYO3A MYO3B MYOM1 MYRIP MYSM1 NAA11 NAMPT NANOS1 NAP1L1 NAP1L3 NAT1 NAT2 NAV3 NBEA NBPF12 NBPF15 NBPF20 NBPF9 NCBP2 NCKAP1 NCOA1 NCOA3 NCOR2 NDST4 NDUFA7 NDUFAF7 NDUFV2 NEBL NECAB1 NEDD4L NEK6 NET1 NETO2 NFE2L3 NHS NIN NIT2 NKAIN2 NKAP NKX6-1 NLGN4X NLRP12 NLRP2 NLRP7 NNT NOCT NOL11 NOS1AP NOVA1 NOX4 NOX5 NPAS2 NPFFR2 NPY NR2F1 NR2F2 NR4A2 NRBP2 NRP1 NT5E NTF3 NTM NTRK2 NUAK1 NUCLEOLIN NUDT12 NUDT15 NUDT4 NUF2 NUMBL NUP155 NUP35 NUP50 NUS1 NXPH2 NXT2 ODAD4 OFD1 OGDHL OIP5 OLFM3 OLFML3 OLIG3 OPCML OPN4 OR1F1 OSBPL5 OSTC OTUD1 OXR1 P2RY1 PABPC5 PADI2 PAIP1 PAIP2B PAK1IP1 PALLD PALMD PAPPA PAPSS1 PARD3 PARP11 PARP16 PAWR PBK PBX1 PBX3 PBX4 PCDH11X PCDH11Y PCDH15 PCDH17 PCDH19 PCDH20 PCDH7 PCDH9 PCGF5 PCP4 PCSK1 PCSK5 PCSK9 PDE10A PDE4D PDE5A PDE9A PDGFC PDHB PDK1 PDLIM1 PDLIM5 PDP1 PDP2 PDPN PEMT PENK PFKFB3 PFKM PFKP PGBD5 PGD PGM1 PGRMC1 PGRMC2 PHACTR1 PHAX PHF21B PHF3 PHKA1 PHKA2 PHLPP2 PIK3AP1 PIK3R1 PINK1 PITPNC1 PIWIL3 PIWIL4 PKD2 PKDCC PKHD1 PKIA PKP2 PLA2G12A PLA2G4A PLAA PLAAT1 PLCL1 PLCL2 PLD1 PLEKHA7 PLOD2 PLP1 PLPP1 PLS3 PLSCR1 PLSCR4 PLXDC2 PLXNA1 PLXNA2 PLXND1 PMM2 PNCK PNISR PNLDC1 PNMA1 PNP PODXL POLD3 POLDIP3 PON1 POU3F1 POU3F2 PPARGC1A PPARGC1B PPFIA1 PPM1K PPP1R12C PPP1R15A PPP1R3B PPP1R9A PPP2R1A PPP2R2C PPP2R3B PPP3CA PPP6R3 PPTC7 PRDX1 PRDX4 PRDX6 PRG4 PRIMA1 PRKAB2 PRKCB PRKX PRL PRLR PRMT3 PRNP PRODH PROK2 PROM1 PROS1 PRR16 PRRC2B PRRG1 PRTG PRUNE2 PSD3 PSEN1 PSEN2 PSG9 PSIP1 PSMA1 PSMC4 PSMD12 PTAR1 PTBP2 PTCHD1 PTGER4 PTGFRN PTGR3 PTPN13 PTPRD PTPRG PTPRT PTPRU PYGB PYGL QDPR RAB11FIP4 RAB15 RAB17 RAB18 RAB20 RAB2A RAB32 RAB38 RAB3B RAB40A RAB6C RAI1 RAI14 RALYL RAP1GAP RAP1GDS1 RAP2A RAPGEF1 RAPGEF2 RARRES2 RASGEF1A RASL11B RASSF9 RBFOX1 RBL1 RBM25 RCBTB2 RDH8 REEP1 REEP3 REPS2 RFTN2 RGMB RGS17 RGS2 RGS5 RGSL1 RHBDF1 RHOBTB2 RHOU RILPL1 RIMKLB RIMS2 RIN2 RIOK2 RIT2 RMDN2 RMND1 RNASE1 RND3 RNF125 RNF144A RNF144B RNF187 RNF213 RNF217 RNF24 ROR2 RORB RPL22L1 RPL24 RPL39L RPRD1A RPRM RPS29 RPS3A RPS6KA4 RPSA RRM1 RRM2 RSPH3 RSPO3 RSU1 RTP1 RUNX1T1 RYR3 SAMD11 SAMD3 SAMHD1 SASH1 SATB2 SC5D SCARA5 SCD SCG2 SCGB2A1 SCGB3A2 SCHIP1 SCML1 SCN8A SCOC SCP2 SCPEP1 SDC1 SDC2 SDHC SEC11C SEC23A SEC61G SEL1L SEMA3A SEMA3D SEMA3E SEMA4A SEMA4F SEMA5A SEMA6A SERHL2 SERINC5 SERPINB8 SESN3 SESTD1 SETD2 SETMAR SFMBT2 SFPQ SFRP2 SFTPD SGCD SGK1 SGMS1 SH2B2 SH3PXD2A SHANK2 SHISA3 SHOX SHROOM3 SIAH1 SIPA1L1 SIPA1L2 SIPA1L3 SIRPA SKA1 SLAIN2 SLC13A5 SLC16A1 SLC19A3 SLC22A11 SLC22A23 SLC24A1 SLC25A14 SLC25A16 SLC25A29 SLC25A43 SLC25A44 SLC25A47 SLC27A6 SLC2A1 SLC2A8 SLC30A1 SLC35D4 SLC35F2 SLC35F3 SLC38A1 SLC38A2 SLC44A1 SLC44A5 SLC47A1 SLC4A7 SLC4A8 SLC52A3 SLC5A9 SLC6A15 SLC6A6 SLC7A11 SLC7A5 SLC8A1 SLC8A3 SLCO4C1 SLIT2 SLITRK2 SLITRK4 SLITRK5 SLITRK6 SMAD2 SMARCA1 SMARCA2 SMARCAD1 SMNDC1 SMOC2 SMOX SMPD1 SMPDL3A SNAPC3 SNCAIP SNRPN SNX19 SNX6 SNX9 SOCS6 SOHLH2 SORBS2 SORL1 SOX2 SOX21 SOX4 SOX5 SOX9 SP5 SPAG16 SPAM1 SPATA6 SPATS2L SPHKAP SPON1 SPP1 SPRED2 SPRY1 SPRY2 SPTB SPTBN1 SPTLC3 SPTY2D1 SRSF6 SSBP1 SSBP2 SSTR1 ST3GAL1 ST6GAL1 ST6GALNAC2 ST6GALNAC3 ST6GALNAC5 ST8SIA2 STARD13 STARD4 STK3 STK31 STK32A STK32B STMN1 STMN2 STOM STT3B STXBP4 STXBP5 STXBP6 SUCLA2 SUCLG2 SULF2 SULT1A4 SUSD2 SYCE1 SYT1 SYT14 SYT6 SYT7 SYTL4 TAC1 TAF4B TAFA1 TAFA4 TATDN3 TAX1BP1 TBC1D2 TBC1D23 TBC1D8 TCEA3 TCEAL2 TCF12 TCF4 TCP11L1 TDRP TEC TECPR2 TENM1 TENT5A TERF1 TEX10 TFAP2C TFG TFPI TFPI2 TFRC TGFA TGFB2 TGFBR3 THAP9 THBS2 THBS4 THOC2 THY1 TIGD4 TIMM50 TIMP3 TLE1 TLE4 TLN2 TLR3 TLR4 TMC7 TMCC1 TMED7 TMEFF2 TMEM131 TMEM132C TMEM132D TMEM135 TMEM150C TMEM154 TMEM158 TMEM164 TMEM182 TMEM185A TMEM200A TMEM41A TMEM41B TMEM51 TMEM61 TMEM87B TMPRSS2 TMTC1 TMTC3 TMX3 TMX4 TNFAIP3 TNFSF11 TNFSF4 TNFSF9 TNIK TNKS TNNT1 TNRC6C TNS1 TNS3 TOM1L1 TOMM7 TOP2A TP53BP2 TP63 TPRG1 TPST1 TRA2B TRABD2B TRAM1L1 TRH TRIB1 TRIB2 TRIM24 TRIM60 TRIM61 TRIM71 TRIM9 TRIP11 TRIQK TRMT5 TRPC4 TRPC6 TRPM2 TRPS1 TSLIG3A TSPAN12 TSPAN14 TSPYL5 TSSK3 TTC5 TTC8 TTLL11 TTLL7 TUBB2A TUBB2B TUBB4A TULP2 TULP4 TUSC3 TUT7 TWSG1 TXNRD1 UBASH3B UBE2E2 UBE2Q2 UBE2U UBE2V2 UBTD1 UBXN2B UCK2 UFM1 UGCG UGP2 ULK2 ULK4 UMPS UNC13B UNC5CL UNC5D UNC93B1 UQCRC2 UQCRH USP25 USP32 USP44 UST VANGL1 VASH2 VAV2 VIM VLDLR VRK1 VSIG10 VSTM2A VWA3B WASF3 WASL WDHD1 WDR25 WDR37 WDR4 WDR41 WDR5 WDR7 WDR75 WIPF3 WLS WNT7A WNT9A XAF1 XIAP XPR1 XRN1 YIPF4 YIPF5 YPEL2 YWHAZ ZBTB8B ZC3H12A ZC3H12B ZC4H2 ZFAND2A ZFP14 ZFP28 ZFP30 ZFP62 ZFPM2 ZIC3 ZKSCAN2 ZMYM1 ZMYM3 ZMYM4 ZNF114 ZNF138 ZNF146 ZNF195 ZNF280C ZNF30 ZNF320 ZNF354A ZNF354B ZNF354C ZNF420 ZNF426 ZNF431 ZNF436 ZNF445 ZNF449 ZNF462 ZNF470 ZNF486 ZNF492 ZNF517 ZNF527 ZNF528 ZNF540 ZNF561 ZNF565 ZNF568 ZNF569 ZNF57 ZNF571 ZNF595 ZNF605 ZNF608 ZNF611 ZNF614 ZNF629 ZNF649 ZNF670 ZNF675 ZNF681 ZNF682 ZNF684 ZNF695 ZNF703 ZNF714 ZNF718 ZNF721 ZNF730 ZNF75D ZNF77 ZNF793 ZNF804A ZNF827 ZNF83 ZNF836 ZNF845 ZNF85 ZNF875 ZNF90 ZNF91 ZSWIM5 ZWINT
